Source: Rummagene, which extracts columns of genes from supplementary tables. Genes are given as human symbols even where the study used another organism, and not in the table's order.

Genes (59): ABTB3 ACTA2 AKAP12 ANXA2 ARC ARHGAP24 BCAS1 CALB2 CBLN1 CHRNA4 CNNM1 CPLX2 CPNE9 CRHBP EFNA5 ELMO1 FCER1G GBX2 GNG8 GPR151 IGF2 IGSF1 IRX2 LY6S NNAT NPY NTNG1 NUDT19 NVL PDP1 PHACTR1 PLEKHB1 PRKCD PTGDS RAMP3 RASL11B RESP18 RGS16 RIMS3 RIOK3 RORA S100A13 SEMA3F SLC13A4 SLC17A6 SLC6A11 SLC6A9 SLC7A14 SPARC SPINK8 SYT9 TCF7L2 TCTN3 TM9SF2 TNNT1 VAV3 WFDC2 ZFHX3 ZIC1
Column: 1471-2202-14-144-S2.xls-HA_SAL_HP_vs_HA_DES_HP-TargetID
Caption: the downregulation of 14 transcripts. DMI treatment in LA animals resulted in upregulation of **2**  Additional file 2: Table S2HA_SAL_HP_vs_HA_DES_HP. Lists of probe set for genes with altered expression after chronic desipramine treatment in the hippocampus of HA mice  Click here for file

Genes (35): ADCY1 AQP1 ARPP21 CCKBR CLIC6 CSRP1 DRD1 ENPP2 FGFR1OP2 HSD3B2 IDO1 IGF2 IGFBP2 KL LY6S MEIS2 MYL4 NIPSNAP1 OTX2 PDE1B PPP1R1B PRLR RARB RGS9 SCN4B SEMA5A SLC4A2 SLU7 SOSTDC1 SYNDIG1L TAC1 TMEM87A TOMM22 TTR VIP
Column: 1471-2202-14-144-S3.xls-LA_SAL_HP_vs_LA_DES_HP-TargetID
Caption: DMI treatment in LA animals resulted in upregulation of 28 transcripts and downregulation of 1**3**  Additional file 3: Table S3LA_SAL_HP_vs_LA_DES_HP. Lists of probe set for genes with altered expression after chronic desipramine treatment in the hippocampus of LA mice  Click here for file

Paper: PMC3831054
